Paper: PMC12417688
Source: Rummagene, which extracts columns of genes from supplementary tables. Genes are given as human symbols even where the study used another organism, and not in the table's order.

Column: jir-18-12145.nxml-Table_2-Gene_Symbol
Genes (13): GAPDH, NDRG1, RNF44, BCL2L1, ESM1, ADAM19, CTTN, PGAM5, SMYD5, RFX1, RELT, YBX1, MAP2K7

Column: jir-18-12145.nxml-Table_3-Gene_Symbol
Genes (7): MAP2K7, BCL2L1, ESM1, SMYD5, ADAM19, GAPDH, RNF44
